Gene lists read by software from the paper's tables and supplementary files (Rummagene). Names were converted to human gene symbols, whatever the organism studied; row order is not kept.

Genes (12): MMP3 MMP9 MMP17 MMP27 MMP12 MMP13 MMP14 MMP2 MMP16 MMP7 MMP1 MMP24
Column: ijms-20-03077.nxml--MMP
Caption: wide attention in the MMP community. MMPs are modified by PTMs at multiple sites (**Table 1**)  List of identified PTMs in MMPsMMP1Phosphorylation at Tyr360MMP2N-linked glycosylation at Asn573 and Asn642Phosphorylation at Ser32, Ser160, Tyr271, Thr250 and Ser365Heparan sulfateMMP3Three potential O-linked glycosylation at Ser56, Ser269 and Thr277MMP7MMP9O-linked glycosylation in the linker regionMMP12MMP13O-linked glycosylation at Ser24 and Ser62Phosphorylation at Tyr366MMP14O-linked glycosylation at Thr291, Thr299, Thr300, and Ser301Phosphorylation at Thr567, Tyr573 and Tyr353MMP16MMP17MMP24MMP27

Paper: PMC6627178
